Gene lists read by software from the paper's tables and supplementary files (Rummagene). Names were converted to human gene symbols, whatever the organism studied; row order is not kept.

Genes (12): SLC17A6, POU5F1, RBFOX3, TBR1, OTX2, PAX6, SOX2, FOXG1, SYN1, EOMES, BCL11B, DLG4
Column: mmc1.pdf-5-Biomarker_Name; mmc3.pdf-40-Biomarker_Name

Paper: PMC12142634
